Paper: PMC5039758
Source: Rummagene, which extracts columns of genes from supplementary tables. Genes are given as human symbols even where the study used another organism, and not in the table's order.

Column: srep34164-s5.xls-Sheet1-Unnamed_1; srep34164-s5.xls-Sheet1-Unnamed_15
Caption: Supplementary Dataset 4
Genes (5): DES, DNAH2, PLA2G2A, PPP1R1B, SLC38A4

Column: srep34164-s2.xls-3_DPI-Unnamed_1
Caption: Supplementary Dataset 1
Genes (150): ADAMDEC1, APOBEC3G, APOBEC3H, ARC, ARHGAP15, ARHGEF12, ASPM, AURKA, BGN, BIRC3, BUB1, CCL2, CCNB1, CCR2, CD2, CD3D, CD3G, CD86, CD96, CDK1, CEBPA, CENPB, CENPF, CENPW, CEP55, CHPF, CHRNA2, CKAP2L, CKS2, CLEC2D, CLSPN, CMPK2, CXCL10, CXCL11, CXCL9, DDIAS, DDX60, DEPDC1, DLGAP5, DPP4, EAF2, EPN1, EPSTI1, FAM111B, FAP, FASLG, FIZ1, FOXP4, FSCN1, FYB1, FZD5, GALNT17, GBP1, GBP6, GIMAP7, GIMAP8, GPC1, GPNMB, GPR171, GPR183, GREB1, GZMA, GZMB, GZMK, HAS2, HERC5, HERC6, HMMR, HSPB6, IFI44, IFI44L, IFIH1, IFIT1, IFIT3, IFITM1, IRX3, ISG15, ITK, JCHAIN, KIAA1549, KIF15, KLRD1, LPXN, MBD3, MEX3D, MMP7, MS4A6A, MX1, NCAPG, NECTIN1, NFIC, NFIX, NKX2-8, OAS1, OAS2, OASL, PALM3, PAQR4, PARP9, PCLAF, PIP, PLAAT4, PPDPF, PPP1R1B, PRKCSH, PRR36, PTMS, PTPN22, PYHIN1, RAB11B, RFNG, RGS4, RIGI, RPL22L1, RRM2, RSAD2, SAMD3, SELENON, SEMA5A, SGO1, SGO2, SH2D1A, SIGLEC1, SIPA1L3, SLAMF7, SLC22A31, SLC2A4RG, SLC38A4, SLC6A14, STAT1, TEAD1, TF, TIGIT, TM4SF18, TMEM156, TMEM238, TNFRSF8, TNRC18, TOP2A, TPSD1, TPX2, TTK, UBE2C, UBE2T, WTIP, ZNF316, ZNF358, ZNF579, ZNF787, ZNF865

Column: srep34164-s2.xls-3_DPI-Unnamed_15
Caption: Supplementary Dataset 1
Genes (157): ADAMDEC1, APOBEC3G, APOBEC3H, ARC, ARHGAP15, ARHGEF12, ASPM, AURKA, BGN, BIRC3, BUB1, CCL2, CCL4L1, CCNB1, CCR2, CD2, CD3D, CD3G, CD86, CD96, CDK1, CEBPA, CENPB, CENPF, CENPW, CEP55, CHPF, CHRNA2, CKAP2L, CKS2, CLEC2D, CLSPN, CMPK2, CXCL10, CXCL11, CXCL9, DDIAS, DDX60, DEPDC1, DLGAP5, DPP4, EAF2, EPN1, EPSTI1, FAM111B, FAP, FASLG, FIZ1, FOXP4, FSCN1, FYB1, FZD5, GALNT17, GBP1, GBP6, GIMAP7, GIMAP8, GPC1, GPNMB, GPR171, GPR183, GREB1, GZMA, GZMB, GZMK, HAS2, HERC5, HERC6, HLA-DQA1, HMMR, HSPB6, IFI44, IFI44L, IFIH1, IFIT1, IFIT3, IFITM1, IRX3, ISG15, ITK, JCHAIN, KIAA1549, KIF15, KLRD1, LPXN, MBD3, MEX3D, MMP7, MS4A6A, MX1, NCAPG, NCOR2, NECTIN1, NFIC, NFIX, NKX2-8, OAS1, OAS2, OASL, PALM3, PAQR4, PARP9, PCLAF, PIK3R2, PIP, PLAAT4, PPDPF, PPP1R1B, PRKCSH, PTMS, PTPN22, PYHIN1, RAB11B, RFNG, RGS4, RIGI, RPL22L1, RRM2, RSAD2, SACK1H, SAMD3, SELENON, SEMA5A, SGO1, SGO2, SH2D1A, SIGLEC1, SIPA1L3, SLAMF7, SLC22A31, SLC2A4RG, SLC38A4, SLC6A14, SPC25, STAT1, TEAD1, TF, THEMIS, TIGD5, TIGIT, TM4SF18, TMEM156, TMEM238, TNFRSF8, TNRC18, TOP2A, TPSD1, TPX2, TTK, UBE2C, UBE2T, WTIP, ZNF316, ZNF358, ZNF579, ZNF787, ZNF865

Column: srep34164-s4.xls-Sheet1-Unnamed_1
Caption: Supplementary Dataset 3
Genes (479): ABRACL, ABTB3, ACP3, ACSL5, ADAMDEC1, ADGRG5, ADGRL1, AEBP1, AGR2, AGR3, AIM2, ALDH3A1, ANOS1, APLP1, APOBEC3G, APOBEC3H, ARHGAP15, ARHGAP23, ARHGAP39, ARHGEF12, ARMC5, ASPM, ATP6V1B1, ATXN1, AURKA, AURKB, BCL2L14, BEGAIN, BGN, BIN2, BIRC3, BIRC5, BIRC7, BRCA2, BUB1, BUB1B, C19orf33, C1QC, C3AR1, CA9, CAMK4, CASKIN2, CAVIN1, CCDC78, CCL2, CCNA2, CCNB1, CCNE1, CCR1, CCR2, CD163, CD2, CD247, CD38, CD3D, CD3E, CD3G, CD48, CD52, CD53, CD84, CD86, CD8A, CD8B, CD96, CDC20, CDC25B, CDC25C, CDC42BPG, CDC42EP1, CDCA2, CDCA8, CDK1, CDKN3, CENPA, CENPB, CENPE, CENPF, CENPK, CENPM, CENPW, CEP55, CERCAM, CHEK1, CHEK2, CHST3, CKAP2L, CKS2, CLCA2, CLDN5, CLEC2D, CLIC3, CLIC6, CLSPN, CLTRN, CNN1, CNTNAP1, COL2A1, CP, CRIP2, CSPG4, CST3, CSTA, CTF1, CTSC, CTSL, CX3CL1, CXCL17, CXCL9, CXCR3, CXCR4, CXCR6, CYP26B1, CYP2A6, CYS1, CYTIP, DCLK1, DDX11, DEFB1, DEPDC1, DES, DGKA, DIPK1B, DLGAP5, DMPK, DNAH2, DPP4, DSCC1, E2F2, E2F3, E2F7, EBF4, ECT2, EGLN3, EHD1, EHD2, ELK4, ENTREP2, EPHB4, ERCC6L, EVC, EVI2B, EVPL, EZH2, F13A1, FAM111B, FAP, FASLG, FBXW4, FGFR4, FHL2, FIZ1, FLT3, FN3K, FOLR2, FOSB, FOXJ1, FOXM1, FSCN1, FYB1, FZD8, GALNT17, GAS2L1, GATA6, GDPD5, GEN1, GFI1, GIMAP7, GIMAP8, GJD3, GLI3, GNG2, GPC1, GPNMB, GPR141, GPR160, GPR171, GPR183, GPR65, GRAMD1B, GRAP2, GSDME, GTSE1, GUCY1A2, GZMA, GZMB, GZMK, HAGHL, HASPIN, HELLS, HES4, HIC1, HJURP, HK2, HMGB3, HMGCS2, HMMR, HSPB6, HSPG2, IGFBP3, IL12RB2, IL18, IL18R1, IL2RA, IL2RB, IL2RG, IQGAP3, IRF2BP1, IRS2, ITK, JCHAIN, JPH2, JPT1, JUND, KANK2, KCNA2, KIF11, KIF14, KIF15, KIF18A, KIF1C, KIF20A, KIF20B, KIF23, KIF2C, KLF2, KLRD1, KMO, KNTC1, KPNA2, KRT5, KYNU, LAG3, LAX1, LCN2, LCP1, LCP2, LDHA, LHPP, LIMS2, LIPA, LMNB1, LONRF3, LPAR6, LPXN, LRATD1, LRFN1, LRFN3, LRP5, LRSAM1, LTBP2, LTBP3, LTBP4, LTC4S, MAB21L4, MAD2L1, MAFK, MBD3, MCM4, MCM6, MEX3D, MFAP4, MGAT3, MGST1, MISP, MMD, MMP7, MPP1, MPP2, MPZL2, MS4A4A, MS4A6A, MTCL2, MYBL2, MYH14, MYO1C, MZB1, NACC2, NCAPD2, NCAPG, NCAPG2, NCAPH, NCOR2, NDC80, NECTIN1, NEK2, NFE2L3, NFIC, NFIX, NHERF2, NKX6-2, NOS1, NOTCH3, NOVA2, NSUN3, NTN1, NTNG2, NUSAP1, NXPH3, OASL, OCIAD2, OIP5, ORC1, OTUD1, PALM, PALM3, PARP8, PCLAF, PCNA, PCSK9, PDLIM2, PDZK1IP1, PIP, PKDCC, PKIB, PLA1A, PLAC8, PLAT, PLEKHG4B, PLEKHH1, PLIN2, PLK4, PLXNA1, PNMT, PODN, POLQ, PPIF, PPP1R16A, PRC1, PRELP, PRF1, PRKCB, PRKCE, PRR11, PSAT1, PTGDS, PTH1R, PTMS, PTP4A1, PTPN14, PTPN22, PTTG1, PUS7L, PYHIN1, RAB11B, RACGAP1, RAD51AP1, RAD54L, RADIL, RFC4, RGMA, RGS1, RGS22, RHOH, RMI2, RNASE6, RNF150, RPL22L1, RRM2, RTL6, S100P, SACK1E, SAMSN1, SCAF1, SCARF2, SCGB1A1, SCGB3A1, SCGB3A2, SCML4, SDK1, SEC14L3, SEC14L4, SEMA5A, SEPTIN6, SERPINA3, SERPINB1, SERPINB10, SGO1, SGO2, SH2D1A, SHCBP1, SIGLEC1, SIPA1L3, SIT1, SIX5, SKAP1, SKI, SLAMF1, SLAMF7, SLAMF8, SLC22A23, SLC27A2, SLC2A1, SLC2A3, SLC2A5, SLC38A4, SLC38A6, SLC6A14, SLC6A9, SLC9A1, SLCO4A1, SLFN12L, SMC2, SMPDL3A, SNX10, SOD3, SORBS3, SPAG5, SPC24, SUSD2, SYNPO, TACC3, TCEA2, TCF7L1, TEAD1, TEF, TEX26, TFPI2, TIGIT, TIPE1, TK1, TMEM144, TMEM156, TMEM160, TMEM238, TMIGD3, TMPRSS3, TNFRSF8, TNNT1, TNRC18, TOP2A, TPSD1, TPX2, TRAF3IP3, TRAT1, TREM2, TREML1, TREML2, TRIL, TRIM58, TRIP13, TROAP, TRPM2, TRPM5, TSKU, TTC36, TTF2, TTK, TYMS, UBE2C, UBE2T, UCP2, UHRF1, UPK3A, VCAN, VGLL3, VSIG4, WDHD1, WDR76, WNT7A, WTIP, ZBP1, ZBTB4, ZBTB7A, ZBTB7C, ZC3H7B, ZDHHC8, ZMIZ1, ZNF101, ZNF213, ZNF219, ZNF316, ZNF358, ZNF414, ZNF703, ZNF865, ZSWIM9, ZWILCH, ZWINT

Column: srep34164-s4.xls-Sheet1-Unnamed_14
Caption: Supplementary Dataset 3
Genes (497): ABRACL, ABTB3, ACE, ACP3, ACSL5, ADAMDEC1, ADGRG5, ADGRL1, ADORA3, AEBP1, AGR2, AGR3, AIM2, ALDH3A1, ANOS1, APLP1, APOBEC3G, APOBEC3H, ARHGAP11A, ARHGAP15, ARHGAP23, ARHGAP39, ARHGEF12, ARMC5, ASPM, ATP6V1B1, ATXN1, AURKA, AURKB, BCL2L14, BEGAIN, BGN, BIN2, BIRC3, BIRC5, BIRC7, BRCA2, BUB1, BUB1B, C19orf33, C1QC, C3AR1, CA9, CAMK4, CASKIN2, CAVIN1, CCDC78, CCL2, CCL5, CCNA2, CCNB1, CCNE1, CCR1, CCR2, CD163, CD2, CD247, CD38, CD3D, CD3E, CD3G, CD48, CD52, CD53, CD84, CD86, CD8A, CD8B, CD96, CDC20, CDC25B, CDC25C, CDC42BPG, CDC42EP1, CDCA2, CDCA8, CDK1, CDKN3, CENPA, CENPB, CENPE, CENPF, CENPK, CENPM, CENPW, CEP55, CERCAM, CFD, CHEK1, CHEK2, CHST3, CKAP2L, CKS2, CLCA2, CLDN5, CLEC2D, CLIC3, CLIC6, CLSPN, CLTRN, CNN1, CNTNAP1, COL2A1, CP, CRIP2, CSPG4, CST3, CSTA, CTF1, CTSC, CTSL, CX3CL1, CXCL17, CXCL9, CXCR3, CXCR4, CXCR6, CYP26B1, CYP2A6, CYS1, CYTIP, DCLK1, DDX11, DEFB1, DEPDC1, DES, DGKA, DIPK1B, DLGAP5, DMPK, DNAH2, DPP4, DSCC1, DUSP8, E2F2, E2F3, E2F7, EBF4, ECT2, EGLN3, EHD1, EHD2, ELK4, ENTREP2, EPHB4, ERCC6L, EVC, EVI2B, EVPL, EZH2, F13A1, FAM111B, FAP, FASLG, FBXW4, FGFR4, FHL2, FIZ1, FLT3, FN3K, FOLR2, FOSB, FOXJ1, FOXM1, FSCN1, FYB1, FZD8, GALNT17, GAS2L1, GATA6, GDPD5, GEN1, GFI1, GIMAP7, GIMAP8, GJD3, GLI3, GLIS2, GNG2, GPC1, GPNMB, GPR141, GPR160, GPR171, GPR183, GPR65, GRAMD1B, GRAP2, GSDME, GTSE1, GUCY1A2, GZMA, GZMB, GZMK, HAGHL, HASPIN, HELLS, HES4, HIC1, HJURP, HK2, HLA-DQA1, HLA-DQB1, HMGB3, HMGCS2, HMMR, HSPB6, HSPG2, IGFBP3, IL12RB2, IL18, IL18R1, IL2RA, IL2RB, IL2RG, IQGAP3, IRF2BP1, IRS2, ITK, JCHAIN, JPH2, JPT1, JUND, KANK2, KCNA2, KCNA3, KIF11, KIF14, KIF15, KIF18A, KIF1C, KIF20A, KIF20B, KIF23, KIF2C, KLF2, KLRD1, KMO, KNTC1, KPNA2, KRT5, KYNU, LAG3, LAX1, LCN2, LCP1, LCP2, LDHA, LHPP, LIMS2, LIPA, LMNB1, LONRF3, LPAR6, LPXN, LRATD1, LRFN1, LRFN3, LRP5, LRSAM1, LTBP2, LTBP3, LTBP4, LTC4S, MAB21L4, MAD2L1, MAFK, MBD3, MCM4, MCM6, MEX3D, MFAP4, MGAT3, MGST1, MISP, MMD, MMP7, MPP1, MPP2, MPZL2, MS4A4A, MS4A6A, MTCL2, MYBL2, MYH14, MYO1C, MZB1, NACC2, NCAPD2, NCAPG, NCAPG2, NCAPH, NCOR2, NDC80, NECTIN1, NEK2, NFE2L3, NFIC, NFIX, NHERF2, NKX6-2, NOS1, NOTCH3, NOVA2, NSUN3, NTN1, NTNG2, NUSAP1, NXPH3, OASL, OCIAD2, OIP5, ORC1, OTUD1, PALM, PALM3, PARP8, PCLAF, PCNA, PCSK9, PDLIM2, PDZK1IP1, PIP, PKDCC, PKIB, PLA1A, PLAC8, PLAT, PLEKHG4B, PLEKHH1, PLIN2, PLK4, PLXNA1, PNMT, PODN, POLQ, PPIF, PPP1R16A, PRC1, PRELP, PRF1, PRKCB, PRKCE, PRR11, PSAT1, PTGDS, PTH1R, PTMS, PTP4A1, PTPN14, PTPN22, PTPRC, PTTG1, PUS7L, PVALB, PYHIN1, RAB11B, RACGAP1, RAD51AP1, RAD54L, RADIL, RFC4, RGMA, RGS1, RGS22, RHOH, RMI2, RNASE6, RNF150, RPL22L1, RRM2, RTL6, S100P, SACK1E, SAMSN1, SCAF1, SCARF2, SCGB1A1, SCGB3A1, SCGB3A2, SCML4, SDK1, SEC14L3, SEC14L4, SEMA5A, SEPTIN9, SERPINA1, SERPINA3, SERPINB1, SERPINB10, SGO1, SGO2, SH2D1A, SHCBP1, SIGLEC1, SIPA1L3, SIT1, SIX5, SKAP1, SKI, SLAMF1, SLAMF7, SLAMF8, SLC22A23, SLC27A2, SLC2A1, SLC2A3, SLC2A5, SLC38A4, SLC38A6, SLC6A14, SLC6A3, SLC6A9, SLC9A1, SLCO4A1, SLFN12L, SMC2, SMPDL3A, SNX10, SOD2, SOD3, SORBS3, SPAG5, SPC24, SPC25, SUSD2, SYNPO, TACC3, TCEA2, TCF19, TCF7L1, TEAD1, TEF, TEX26, TFPI2, THEMIS, TIGIT, TIPE1, TK1, TMEM144, TMEM156, TMEM160, TMEM238, TMPRSS3, TNFRSF8, TNNT1, TNRC18, TOP2A, TPSD1, TPX2, TRAF3IP3, TRAT1, TREM2, TREML1, TREML2, TRIL, TRIM58, TRIP13, TROAP, TRPM2, TRPM5, TSKU, TTC36, TTF2, TTK, TYMS, UBE2C, UBE2T, UCP2, UHRF1, UPK3A, VCAN, VGLL3, VSIG4, WDHD1, WDR76, WNT7A, WTIP, ZBP1, ZBTB4, ZBTB7A, ZBTB7C, ZC3H7B, ZDHHC8, ZMIZ1, ZNF101, ZNF213, ZNF219, ZNF316, ZNF358, ZNF414, ZNF503, ZNF703, ZNF865, ZSWIM9, ZWILCH, ZWINT

Column: srep34164-s3.xls-Sheet1-Unnamed_1
Caption: Supplementary Dataset 2
Genes (738): ABCA2, ABCG1, ABHD3, ABHD6, ABHD8, ABLIM3, ABTB3, ACKR4, ACP3, ADAM28, ADAMDEC1, ADAMTS2, ADAMTS4, ADCY9, ADGRL1, ADRA2A, AGR2, AIM2, AJAP1, ALDH1A3, ALDH3A1, ALDH3B1, AMIGO1, AMPH, ANGPT2, ANKRD1, ANKRD6, ANKS1A, ANOS1, ANTXR1, APLNR, APOBEC3G, APOBEC3H, APOL2, APOL6, ARHGAP35, ARL8A, ASNS, ASS1, ATF3, ATP13A4, ATP6V1B1, ATP9A, ATXN1, ATXN1L, AWAT2, AXL, B3GNT7, B4GALNT3, BAHCC1, BARD1, BATF, BATF2, BATF3, BAZ1A, BCAM, BCL2A1, BCL2L14, BCL2L2, BCL6B, BCL9L, BCORL1, BIRC3, BLNK, BLOC1S3, BLZF1, BOK, BRIX1, BRPF3, BSG, BST2, BTN3A1, BUB1, C16orf89, C1GALT1, C1R, C1S, C3AR1, C4BPA, C4orf33, C6orf132, CABLES1, CABP5, CACNA2D2, CADM4, CALCRL, CALHM6, CARD16, CASP4, CASP5, CAVIN1, CBX4, CCDC102A, CCDC18, CCDC190, CCL2, CCL20, CCL8, CCNB1, CCR1, CCR2, CD2, CD274, CD300LG, CD38, CD40LG, CD86, CD99L2, CDC42BPG, CDC50B, CDH1, CDIPT, CDKN2B, CDO1, CDON, CEBPA, CEBPB, CELSR2, CENPB, CENPF, CEP170B, CEP55, CGAS, CH25H, CHEK2, CHI3L2, CHIT1, CHORDC1, CHPF, CHST12, CHST3, CKAP2L, CKS2, CLCA2, CLDN3, CLDN4, CLEC2B, CLEC4A, CLEC7A, CLSPN, CLSTN1, CLTRN, CMPK2, CNNM3, CNTNAP1, COL12A1, COL27A1, COL4A6, CP, CPM, CPT1A, CREM, CRY2, CSTA, CTSL, CUEDC1, CUX1, CXCL1, CXCL10, CXCL11, CXCL9, CYB5R3, CYCS, CYP1B1, CYP2A6, DAAM2, DAB2IP, DAGLA, DBP, DDX21, DDX60, DDX60L, DEFB1, DGCR2, DHCR24, DHRS9, DHX58, DLGAP5, DMKN, DNAH2, DNAH5, DNAJC15, DNAJC2, DNPEP, DPP4, DPP6, DSP, DTX3L, DUSP7, DYNLT1, ECE1, EGFR, EHD1, EIF2S2, ELSPBP1, ENPEP, EPRS1, EPSTI1, ERCC6L, ETV5, ETV7, EVC, EXTL3, EZH2, F13A1, FAM107A, FAM111A, FAM111B, FAM167A, FAM171A1, FAM174B, FAM53B, FARP1, FASN, FAXDC2, FBLN2, FBXL14, FBXO39, FBXO46, FBXW4, FCN1, FGF1, FGFR2, FGFR3, FIZ1, FKBP9, FLOT2, FLRT1, FLRT2, FNDC1, FOXJ1, FOXP4, FPR3, FRAS1, FSCN1, FSCN2, FST, FURIN, FYB1, FYCO1, FZD1, FZD5, FZD8, GAA, GARIN5A, GAS6, GATA6, GBP1, GBP3, GBP6, GCH1, GDPD5, GIMAP2, GIMAP4, GIMAP7, GLRX, GNAQ, GNGT2, GNL3, GPC1, GPD1, GPR146, GPR161, GPR180, GPR65, GPR84, GPRIN2, GRAMD2A, GRAMD4, GSDMC, GSTA3, GZMA, GZMB, H3-3B, HAS2, HAVCR2, HDAC11, HEG1, HELLS, HERC5, HERC6, HEY1, HK2, HMMR, HMOX1, HNRNPA0, HRCT1, HS1BP3, HS3ST5, HSD11B1, HSH2D, HSP90B1, HSPA4L, HSPD1, HSPE1, HYAL2, IDO1, IFI35, IFI44, IFI44L, IFIH1, IFIT1, IFIT1B, IFIT2, IFIT3, IFIT5, IFITM1, IFNLR1, IGF1, IGF1R, IGFALS, IGFBP5, IGSF3, IHH, IL13RA2, IL15RA, IL18BP, IL1B, IL1RAP, IL2RA, IL33R, INHBB, INSR, IQGAP3, IQSEC1, IRF1, IRF2BP1, IRS2, IRX1, IRX2, IRX3, ISG15, ISG20, ITPKB, ITPRIP, ITPRIPL2, JAK2, JCAD, JDP2, JPH1, JUN, JUND, KANK2, KCNA2, KCNJ11, KCNJ2, KCTD14, KCTD7, KIAA1549, KIAA1671, KIF15, KIF1C, KLF9, KLHDC9, KLHL21, KMO, KPNA2, KREMEN1, KRT28, KRT5, KYNU, L1CAM, LACTB, LAMB3, LAP3, LATS2, LCN2, LEPR, LGALS3BP, LHPP, LLPH, LMTK2, LPAR6, LRIF1, LRIG1, LRP5, LRP8, LRRC32, LRRC8A, LSR, LTB4R, LTBP2, LTBP4, LTC4S, LYAR, MAGI1, MAGOHB, MANF, MAP3K7CL, MAP4, MAP7D1, MARCHF1, MARVELD1, MAVS, MAZ, MCEMP1, MEGF8, MEGF9, METTL5, MFAP3L, MFAP4, MGAT3, MISP, MITD1, MIX23, MKNK2, MLKL, MLLT1, MMP15, MMRN2, MOCOS, MPHOSPH6, MPP7, MRPL18, MS4A4A, MS4A6A, MT1X, MT2A, MTURN, MX1, MXRA7, MYADM, MYH15, MYL3, N4BP3, NAA15, NACC2, NATD1, NBN, NCAPG, NCLN, NDC80, NDST1, NDUFAF4, NECTIN1, NEIL2, NFE2L3, NFIC, NHSL3, NIFK, NIPAL3, NMI, NOC3L, NOP58, NOTCH3, NOTUM, NPNT, NPR1, NPR3, NTN1, NTN4, NUCB2, NUDCD1, NXN, OAS1, OAS2, OASL, OTUD1, P2RY1, P2RY6, PAK1IP1, PAK4, PALM3, PAQR4, PARP11, PARP14, PARP15, PARP9, PCDH9, PCLAF, PCSK6, PDCD1LG2, PDCD5, PDLIM4, PEBP4, PHF11, PI16, PI4KA, PIK3AP1, PIK3IP1, PIP, PIP5K1C, PITPNM3, PKIB, PKMYT1, PLA2G2A, PLA2G4C, PLAAT2, PLAAT3, PLAAT4, PLAC8, PLEKHG4B, PLSCR1, PLXNA1, PNPLA2, PODN, PODXL, POLQ, POLRMT, POP1, PPA1, PPP1R26, PRDM16, PRKCSH, PRR12, PRSS12, PSAT1, PSMA2, PSMA3, PSMA4, PSMA6, PSMB10, PSMB3, PSMD14, PSME2, PTGDS, PTGIS, PTPN14, PTPN21, PTPRM, PTPRS, PTX3, PUM3, PYHIN1, RAB11B, RADIL, RAPGEF1, RASD1, RASGRF1, REPIN1, RETREG2, RETREG3, RFX1, RFX2, RGS1, RGS16, RGS4, RHOH, RIGI, RIMS1, RIPK2, RMI2, RNASE6, RNF187, RNF213, RNF44, RPF2, RPL22L1, RPP40, RRM2, RRP15, RSAD2, RTL6, RTP4, S100P, SACK1E, SAMD9, SAMD9L, SAMSN1, SCAPER, SCARA5, SCD5, SCGB3A1, SCGB3A2, SCIMP, SCN9A, SCRN1, SEC14L3, SEC14L4, SEC24D, SEC61G, SELENON, SEMA3E, SEMA3G, SEMA5A, SEPTIN6, SERPINA3, SERPINB1, SERPINB10, SGO1, SGO2, SHISA2, SHISAL1, SHOC1, SIGLEC1, SIPA1L3, SLAMF8, SLC19A1, SLC20A1, SLC22A23, SLC28A3, SLC29A1, SLC2A3, SLC2A4, SLC30A3, SLC35B1, SLC38A10, SLC38A4, SLC38A5, SLC45A3, SLC60A1, SLC6A14, SLC6A4, SLC9A1, SLC9D1, SLCO2A1, SLF1, SLFN12L, SLFN13, SLFN5, SMAD7, SMC2, SMPDL3A, SNRPA1, SNRPF, SNX10, SNX33, SOBP, SOCS1, SOWAHC, SP110, SP140L, SPARC, SREBF2, SREK1IP1, SRFBP1, SRP72, SSB, ST3GAL2, ST6GALNAC6, STAP1, STAT1, SUN2, SYNPO, TACSTD2, TAF1D, TBC1D13, TCN2, TDG, TEAD1, TENT5A, TFEC, TFPI2, TGS1, THBD, TIMP1, TLR4, TLR7, TM4SF18, TMEM129, TMEM132B, TMEM150B, TMEM184B, TMEM238, TMEM37, TMEM45B, TMT1A, TNFAIP3, TNFRSF8, TNFSF13B, TNIP3, TNS1, TNS3, TOLLIP, TOM1L2, TOP1, TOP2A, TP53I11, TPPP, TPSD1, TRANK1, TREML2, TRIL, TRIM21, TRIM22, TRIM29, TRIM5, TRIM58, TRIM7, TRIM71, TRMT6, TRPM6, TSKU, TSPAN18, TTC36, TTC9, TTK, TUFT1, TXLNG, TYMP, TYSND1, UBE2C, UBE2L6, UBTD1, UCHL3, UPP1, UTP23, VCAM1, VCAN, VEGFC, VWA1, VWA2, WARS1, WDR3, WDTC1, WFDC3, WNK2, WNT4, WNT7A, WNT7B, WNT9A, WSCD1, WWTR1, XAF1, XRN1, ZBED3, ZBP1, ZBTB4, ZBTB47, ZBTB7B, ZBTB7C, ZC3H7B, ZDHHC8, ZFP36L2, ZMIZ1, ZNF185, ZNF219, ZNF267, ZNF316, ZNF319, ZNF704, ZNF775, ZNF787, ZNF865, ZNFX1, ZNRF3, ZSWIM9, ZWINT

Column: srep34164-s3.xls-Sheet1-Unnamed_15
Caption: Supplementary Dataset 2
Genes (765): ABCA2, ABCG1, ABHD3, ABHD6, ABHD8, ABLIM3, ABTB3, ACKR4, ACP3, ADAM28, ADAMDEC1, ADAMTS2, ADAMTS4, ADCY9, ADGRL1, ADRA2A, AGR2, AIF1, AIM2, AJAP1, ALDH1A3, ALDH3A1, ALDH3B1, ALOX5, AMIGO1, AMPH, ANGPT2, ANKRD1, ANKRD6, ANKS1A, ANOS1, ANTXR1, APLNR, APOBEC3G, APOBEC3H, APOL2, APOL6, ARHGAP35, ARL8A, ASNS, ASS1, ATF3, ATP13A4, ATP6V1B1, ATP9A, ATXN1, ATXN1L, AWAT2, AXL, B3GNT7, B4GALNT3, BAHCC1, BARD1, BATF, BATF2, BATF3, BAZ1A, BCAM, BCL2A1, BCL2L14, BCL2L2, BCL6B, BCL9L, BCORL1, BIRC3, BLNK, BLOC1S3, BLZF1, BOK, BRIX1, BRPF3, BSG, BST2, BTN3A1, BUB1, C16orf89, C1GALT1, C1R, C1S, C3AR1, C4BPA, C4orf33, C6orf132, CABLES1, CABP5, CACNA2D2, CADM4, CALCRL, CALHM6, CARD16, CASP4, CASP5, CAVIN1, CBX4, CCDC102A, CCDC18, CCDC190, CCL2, CCL20, CCL3, CCL4L1, CCL8, CCNB1, CCR1, CCR2, CD2, CD274, CD300LG, CD38, CD40LG, CD86, CD99L2, CDC42BPG, CDC50B, CDH1, CDIPT, CDKN2B, CDO1, CDON, CEBPA, CEBPB, CELSR2, CENPB, CENPF, CEP170B, CEP55, CGAS, CH25H, CHEK2, CHI3L2, CHIT1, CHORDC1, CHPF, CHST12, CHST3, CKAP2L, CKS2, CLCA2, CLDN3, CLDN4, CLEC2B, CLEC4A, CLEC7A, CLSPN, CLSTN1, CLTRN, CMPK2, CNNM3, CNTNAP1, COL12A1, COL27A1, COL4A6, CP, CPM, CPT1A, CREM, CRY2, CSTA, CTSL, CUEDC1, CUX1, CXCL1, CXCL10, CXCL11, CXCL9, CYB5R3, CYCS, CYP1B1, CYP2A6, DAAM2, DAB2IP, DAGLA, DBP, DDR1, DDX21, DDX60, DDX60L, DEFB1, DGCR2, DHCR24, DHRS9, DHX58, DLGAP5, DMKN, DNAH2, DNAH5, DNAJC15, DNAJC2, DNPEP, DPP4, DPP6, DSP, DTX3L, DUSP7, DYNLT1, ECE1, EGFR, EHD1, EIF2S2, ELSPBP1, ENPEP, EPRS1, EPSTI1, ERCC6L, ETV5, ETV7, EVC, EXTL3, EZH2, F13A1, FAM107A, FAM111A, FAM111B, FAM167A, FAM171A1, FAM174B, FAM53B, FARP1, FASN, FAXDC2, FBLN2, FBXL14, FBXO39, FBXO46, FBXW4, FCN1, FGF1, FGFR2, FGFR3, FIZ1, FKBP9, FLOT2, FLRT1, FLRT2, FNDC1, FOXJ1, FOXP4, FPR3, FRAS1, FSCN1, FSCN2, FST, FURIN, FYB1, FYCO1, FZD1, FZD5, FZD8, GAA, GARIN5A, GART, GAS6, GATA6, GBP1, GBP3, GBP6, GCH1, GDPD5, GIMAP2, GIMAP4, GIMAP7, GLIS2, GLRX, GNAQ, GNGT2, GNL3, GPC1, GPD1, GPR146, GPR161, GPR180, GPR65, GPR84, GPRIN2, GRAMD2A, GRAMD4, GSDMC, GSTA3, GZMA, GZMB, H3-3A, HAS2, HAVCR2, HDAC11, HEG1, HELLS, HERC5, HERC6, HEY1, HK2, HLA-DQA1, HLA-DQB1, HMMR, HMOX1, HNRNPA0, HRCT1, HS1BP3, HS3ST5, HSD11B1, HSH2D, HSP90B1, HSPA4L, HSPD1, HSPE1, HYAL2, IDO1, IER3, IFI35, IFI44, IFI44L, IFIH1, IFIT1, IFIT1B, IFIT2, IFIT3, IFIT5, IFITM1, IFNLR1, IGF1, IGF1R, IGFALS, IGFBP5, IGSF3, IHH, IL13RA2, IL15RA, IL18BP, IL1B, IL1RAP, IL2RA, IL33R, INHBB, INSR, IQGAP3, IQSEC1, IRF1, IRF2BP1, IRF7, IRS2, IRX1, IRX2, IRX3, ISG15, ISG20, ITPK1, ITPKB, ITPRIP, ITPRIPL2, JAK2, JCAD, JDP2, JPH1, JUN, JUND, KANK2, KCNA2, KCNA3, KCNJ11, KCNJ2, KCTD14, KCTD7, KIAA1549, KIAA1671, KIF15, KIF1C, KIF5C, KLF9, KLHDC9, KLHL21, KMO, KPNA2, KREMEN1, KRT28, KRT5, KYNU, L1CAM, LACTB, LAMB3, LAP3, LATS2, LCN2, LEPR, LGALS3BP, LHPP, LLPH, LMTK2, LPAR6, LRIF1, LRIG1, LRP5, LRP8, LRRC32, LRRC8A, LSR, LTB4R, LTBP2, LTBP4, LTC4S, LYAR, MAGI1, MAGOHB, MANF, MAP3K7CL, MAP4, MAP7D1, MARCHF1, MARVELD1, MAVS, MAZ, MCEMP1, MEGF8, MEGF9, METTL5, MFAP3L, MFAP4, MGAT3, MISP, MITD1, MIX23, MKNK2, MLKL, MLLT1, MMP15, MMP28, MMRN2, MOCOS, MPHOSPH6, MPP7, MRPL18, MS4A4A, MS4A6A, MT1X, MT2A, MTURN, MX1, MXRA7, MYADM, MYH15, MYL3, N4BP3, NAA15, NACC2, NAIP, NATD1, NBN, NCAPG, NCLN, NDC80, NDST1, NDUFAF4, NECTIN1, NEIL2, NFE2L3, NFIC, NHSL3, NIFK, NIPAL3, NMI, NOC3L, NOP58, NOTCH3, NOTUM, NPNT, NPR1, NPR3, NTN1, NTN4, NUCB2, NUDCD1, NXN, OAS1, OAS2, OASL, OTUD1, P2RY1, P2RY6, PAK1IP1, PAK4, PALM3, PAQR4, PARP11, PARP14, PARP15, PARP9, PCDH9, PCLAF, PCSK6, PDCD1LG2, PDCD5, PDLIM4, PEBP4, PHF11, PI16, PI4KA, PIK3AP1, PIK3IP1, PIK3R2, PIP, PIP5K1C, PITPNM3, PKIB, PKMYT1, PLA2G2A, PLA2G4C, PLAAT2, PLAAT3, PLAAT4, PLAC8, PLEKHG4B, PLSCR1, PLXNA1, PNPLA2, PODN, PODXL, POLQ, POLRMT, POP1, PPA1, PPP1R26, PRDM16, PRKCSH, PRR12, PRSS12, PSAT1, PSMA2, PSMA3, PSMA4, PSMA6, PSMB10, PSMB3, PSMB8, PSMB9, PSMD14, PSME2, PTGDS, PTGIS, PTPN14, PTPN21, PTPRM, PTPRS, PTX3, PUM3, PYHIN1, RAB11B, RAB11FIP3, RADIL, RAPGEF1, RASD1, RASGRF1, REPIN1, RETREG2, RETREG3, RFX1, RFX2, RGS1, RGS16, RGS4, RHOH, RIGI, RIMS1, RIPK2, RMI2, RNASE6, RNF187, RNF213, RNF44, RPF2, RPL22L1, RPP40, RRM2, RRP15, RSAD2, RTL6, RTP4, S100P, SACK1E, SACK1H, SAMD9, SAMD9L, SAMSN1, SCAPER, SCARA5, SCD5, SCGB3A1, SCGB3A2, SCIMP, SCN9A, SCRN1, SEC14L3, SEC14L4, SEC24D, SEC61G, SELENON, SEMA3E, SEMA3G, SEMA5A, SEPTIN9, SERPINA3, SERPINB1, SERPINB10, SGO1, SGO2, SHISA2, SHISAL1, SHOC1, SIGLEC1, SIPA1L3, SLAMF8, SLC19A1, SLC20A1, SLC22A23, SLC28A3, SLC29A1, SLC2A3, SLC2A4, SLC30A3, SLC35B1, SLC38A10, SLC38A4, SLC38A5, SLC45A3, SLC60A1, SLC6A14, SLC6A3, SLC6A4, SLC9A1, SLC9D1, SLCO2A1, SLF1, SLFN12L, SLFN13, SLFN5, SMAD7, SMC2, SMPDL3A, SNRPA1, SNRPF, SNX10, SNX33, SOBP, SOCS1, SOD2, SOWAHC, SP110, SP140L, SPARC, SPC25, SREBF2, SREK1IP1, SRFBP1, SRP72, SSB, ST3GAL2, ST6GALNAC6, STAP1, STAT1, SUN2, SYNPO, TACSTD2, TAF1D, TAP1, TBC1D13, TCN2, TDG, TEAD1, TENT5A, TFEC, TFPI2, TGS1, THBD, TIMP1, TLR4, TLR7, TM4SF18, TMEM129, TMEM132B, TMEM150B, TMEM184B, TMEM238, TMEM37, TMEM45B, TMT1A, TNFAIP3, TNFRSF8, TNFSF13B, TNIP3, TNS1, TNS3, TOLLIP, TOM1L2, TOP1, TOP2A, TP53I11, TPPP, TPSD1, TRANK1, TREML2, TRIL, TRIM21, TRIM22, TRIM29, TRIM5, TRIM58, TRIM7, TRIM71, TRMT6, TRPM6, TSKU, TSPAN18, TTC36, TTC9, TTK, TUFT1, TXLNG, TYMP, TYSND1, UBE2C, UBE2L6, UBTD1, UCHL3, UPP1, UTP23, VASN, VCAM1, VCAN, VEGFC, VWA1, VWA2, WARS1, WDR3, WDTC1, WFDC3, WNK2, WNT3, WNT4, WNT7A, WNT7B, WNT9A, WSCD1, WWTR1, XAF1, XRN1, ZBED3, ZBP1, ZBTB4, ZBTB47, ZBTB7B, ZBTB7C, ZC3H7B, ZDHHC8, ZFP36L2, ZMIZ1, ZNF185, ZNF219, ZNF267, ZNF316, ZNF319, ZNF704, ZNF775, ZNF787, ZNF865, ZNFX1, ZNRF3, ZSWIM9, ZWINT
